Paper: PMC9484032
Gene lists read by software from the paper's tables and supplementary files (Rummagene). Names were converted to human gene symbols, whatever the organism studied; row order is not kept.

Column: v1.xml-Table_1-Gene_Name; v1.xml-Table_1-GeneCard_Name
Genes (22): FAAP100 CENPS BRIP1 FANCC PALB2 FAAP20 UBE2T FANCD2 CENPX FANCF FANCM FANCE FANCG FANCI ERCC4 RAD51C SLX4 FANCA FANCL FANCB BRCA2 FAAP24

Column: v1.xml-Table_1-UniProtKB_Name
Genes (17): FANCF VPS25 FANCL FANCC UBE2T FANCE BRCA2 PALB2 CENPX FANCA ERCC4 FANCI FANCB BRIP1 FANCM CENPS FANCG
